Gene lists read by software from the paper's tables and supplementary files (Rummagene). Names were converted to human gene symbols, whatever the organism studied; row order is not kept.

Genes (218): A1BG A2M ACTC1 ACTG1 ACTN1 ACTR3 ADH1B AFM AGT AHSG ALDH1A1 ALDH2 ALDOA AMBP AOC1 APCS APMAP APOA1 APOB APOC2 APOC3 APOC4 APOD APOE APOM ARF1 ARPC1B ATRN B3GNT7 C1QB C1QC C1R C1S C3 C4B C4BPA C4BPB C5 C6 C8A C8B C8G C9 CAMP CAND1 CAT CD14 CD36 CD38 CD5L CD9 CDC42 CETP CFB CFH CFHR5 CFI CFL1 CFP CLTC CLU COLEC11 CP CPN1 CPN2 CPS1 CR2 CRP CTSB DNPEP ECM1 EEF1A1 EEF2 EHD1 ELANE F11 F12 F13A1 F13B F2 F5 FASN FBLN1 FCGBP FCN1 FCN2 FCN3 FERMT3 FGA FGB FGG FGL1 FLNA FN1 FTH1 FTL GAPDH GC GNAI2 GNB1 GP1BA GPLD1 GPX3 GSN H2AC20 H2BC17 H2BC5 HABP2 HBA1 HBB HGFAC HP HPX HRG HSP90AA1 HSP90AB1 HSP90B1 HSPA1B HSPA5 HSPA8 IGFALS ITGA2B ITGAM ITGB1 ITGB2 ITGB3 ITIH1 ITIH2 ITIH3 ITIH4 ITLN1 JCHAIN KLKB1 KNG1 KRT1 KRT10 KRT2 KRT5 KRT6A KRT9 LAP3 LBP LCP1 LDLR LGALS3BP LPA LRG1 LRP1 LTF LUM MAN1A1 MASP1 MASP2 MBL2 MMRN1 MPO MYH14 MYH9 NID1 OLFM4 ORM1 PCYOX1 PF4 PGD PGLYRP2 PIGR PKM PLEK PLG PON1 POSTN PRG4 PROS1 PTPRC PYGM PZP QSOX1 RAB10 RAB1B RAB5C RAB7A RAB8B RAC2 RAP1A RHOA RHOC RHOG RPSA S100A9 SAA1 SERPINA1 SERPINA3 SERPINA6 SERPIND1 SERPINF2 SERPING1 SHBG SLC4A1 SPTB TF TFRC TGFBI THBS1 THBS4 TLN1 TNC TTR TUBA1B TUBB1 TYMP UGP2 VCAM1 VCAN VNN1 VTN VWF YWHAE YWHAZ
Column: DataSheet_2.xlsx-UniProt_-_Macaca_Mulatta-Unnamed_5
Caption: Click here for additional data file

Paper: PMC10684970
